Paper: PMC8792104
Gene lists read by software from the paper's tables and supplementary files (Rummagene). Names were converted to human gene symbols, whatever the organism studied; row order is not kept.

Column: v1.xml-Table_1-UniProtKB_Entry_Name
Genes (18): ANXA5, ARF3, ARF5, EEF1A1, GNAI2, MYH9, P4HB, PDIA3, PDIA4, PDIA6, PGAM1, PHB1, RAB14, RAB5C, RAB7A, RAC2, RHOG, VDAC1

Column: v1.xml-Table_2-UniProt_ID
Genes (17): ARF4, ARF5, CLIC1, DDOST, ITM2B, ITM2C, LMAN2, MLEC, MYH9, NME2, P4HB, PDIA4, PDIA6, PGAM1, PPIA, RACK1, VDAC1
